Paper: PMC12793749
Source: Rummagene, which extracts columns of genes from supplementary tables. Genes are given as human symbols even where the study used another organism, and not in the table's order.

Column: main.nxml-Table_1-Gene
Genes (9): IGFBP6, IGFBP5, IGFBP3, FGF1, IGFBP7, PLAUR, IGFBP2, IL32, IGFBP4

Column: mmc1.docx-1-ACVR1B
Genes (14): CCL20, ANGPTL4, ANG, BEX3, CCL16, AREG, CCL1, C3, ANGPT1, BMP2, CCL2, BMP6, CCL13, AXL

Column: mmc1.docx-1-CCL24
Genes (14): CST4, CSF1, CSF2, CD55, CTNNB1, CCL7, CCL26, CCL3, CD9, CCL3L1, CCL5, CCL8, CSF2RB, CCL4

Column: mmc1.docx-1-CTSB
Genes (14): CXCR2, CXCL8, CXCL10, CXCL16, CXCL1, CXCL3, EDN1, EGFR, ESM1, EGF, DKK1, CXCL2, EREG, CXCL12

Column: mmc1.docx-1-ETS2
Genes (14): ICAM3, FGF1, GMFG, FAS, HMGB1, IGF1, FGF2, FGF7, GEM, HGF, ICAM1, GDF15, IGFBP2, IGFBP1

Column: mmc1.docx-1-IGFBP3
Genes (14): IL32, IGFBP4, IL6ST, IL1B, IL18, IL10, IGFBP5, IL13, IGFBP6, IGFBP7, IL15, IL1A, IL2, IL6

Column: mmc1.docx-1-IL7
Genes (14): INHA, MMP14, JUN, LCP1, ITPKA, MMP10, MMP1, MIF, MMP2, MMP13, MMP12, KITLG, IQGAP2, ITGA2

Column: mmc1.docx-1-MMP3
Genes (14): PLAU, MMP9, NRG1, PLAUR, PLAT, PTBP1, PTGER2, PGF, PECAM1, NAP1L4, PAPPA, PIGF, PTGES, RPS6KA5

Column: mmc1.docx-1-SCAMP4
Genes (14): TNFRSF10C, TIMP2, SPP1, TNFRSF1B, SEMA3F, SERPINE2, TNFRSF1A, TNFRSF11B, SERPINB4, SELPLG, TUBGCP2, TNF, SPX, SERPINE1

Column: mmc1.docx-1-VEGFA
Genes (6): WNT16, TNFRSF11B, WNT2, TNFRSF10C, VGF, VEGFC

Column: mmc1.docx-2-Fibroblast
Genes (11): PTBP1, TIMP2, IGFBP2, KITLG, IGFBP3, IL6ST, HMGB1, MMP2, GMFG, JUN, IGFBP7

Column: mmc1.docx-2-Endothelial_cell
Genes (11): IGFBP6, CD9, IL6ST, JUN, IGFBP7, ICAM1, PLAT, HMGB1, IGFBP2, CTNNB1, PECAM1

Column: mmc1.docx-2-T_cell
Genes (9): CD55, HMGB1, IL6ST, IGFBP7, CCL4, CCL5, ICAM3, IL32, PTBP1

Column: mmc1.docx-2-Monocyte
Genes (10): CXCL8, IL6ST, IGFBP7, JUN, IQGAP2, PLAUR, CXCL2, CCL3, CTNNB1, MIF

Column: mmc1.docx-2-B_cell
Genes (8): PLAUR, IGFBP7, CTSB, SELPLG, TNFRSF1B, ETS2, CXCL2, IL1B

Column: mmc1.docx-2-Dental_pulp_cells
Genes (21): IGFBP6, MIF, IGFBP4, MMP14, IGFBP3, ETS2, IGFBP7, CD9, GMFG, PLAT, IGFBP2, KITLG, PECAM1, IGFBP5, PTBP1, IL6ST, JUN, TIMP2, CXCL12, CTSB, MMP2
